Source: Rummagene, which extracts columns of genes from supplementary tables. Genes are given as human symbols even where the study used another organism, and not in the table's order.

Genes (8): PTK2, FGFR1, FGFR4, FLT3, FGFR3, ZAP70, CSK, FGFR2
Column: 41598_2020_Article_57676.nxml--Kinase_Name
Caption: Based on the detailed pattern of differential peptide phosphorylation for all individual samples (Fig. **1**)  Kinase statistic of the top 10 ranked Tyrosine kinases based on Median final score (Q)FGFR3FGFR2FGFR4FGFR1ZAP70FLT3MetCSKFAK1Syk

Paper: PMC6972788
